Paper: PMC11484750
Source: Rummagene, which extracts columns of genes from supplementary tables. Genes are given as human symbols even where the study used another organism, and not in the table's order.

Column: 41467_2024_53091_MOESM4_ESM.xlsx-ST4-Unnamed_14
Genes (825): FOXO1 TDRD15 PLCL2 ZFPM2 SLCO1B3 ZNF774 CD302 MED22 SLC22A3 SNX1 USP49 NAT2 OR4C15 GIGYF1 THPO LILRB2 LPAR1 INSR CEP57L1 ACAD10 MTX1 SLC22A2 MCCD1 PCSK9 RING1 CELSR2 MPG PTPN11 PLEKHO2 ANKRD31 CDK6 PIEZO1 FUT6 TGFB2 DUSP12 RPL37 NTN5 LIPC G6PC2 VHLL YJEFN3 ZNF512 KLHDC7B MARCHF7 KLC1 RBKS ADAMTS13 TAGLN ESRP2 SLC25A37 TSBP1 ADAMTSL4 MAMSTR GPN1 GP1BA MCL1 PTPN1 UBE2Q1 POC5 GPR180 H1-6 FEN1 PNPLA3 LEMD2 PRR22 MPPED2 PTPN13 SMARCA4 SPATA13 ANKDD1A TRIB1 LDLRAP1 GC FADS3 LRRC42 TOMM40 OR51I2 HBB KIAA0319 CFI EPPK1 PYGB CCR2 SH2B3 KMT5A IP6K3 OR4C3 AHR MROH2A NECTIN2 CILP2 AEN POLR1H NPPA HNF1A TCEANC2 TMPRSS6 CYP24A1 RCN3 UGT1A9 NR1D1 DYRK4 EPS15L1 DIO1 TRIM58 MTRFR CD68 NYNRIN PARVB PRKAA1 ABCG8 IGDCC4 DGKD OR51V1 SLA SERPINF2 ZDHHC19 UGT1A7 ANGPTL3 MYRF KANK3 PSMB9 FUT3 SUGP1 ARHGEF3 WDR81 DOCK7 CBLIF OR51L1 CAPN15 PTRH2 POU5F1 RGS14 TUBD1 CCR3 RHBDF1 HLA-DRB1 NRBP1 OR56B2 SLC25A11 SLC17A1 DNM3 LPP TRIM51 ALDH1A2 MYB NLRC5 SLFN12L ATXN2 NUP93 TNF KLHL8 OR52B6 WWP2 JUND TRIM22 LST1 GNB2 KLHL3 DHRS9 BGLAP IL7 IL38 URAD B4GALNT4 TCF7L2 ABO TIMD4 REXO4 SPHK2 MAPKAPK5 HAPLN4 DCPS EPHA2 NFIA RPS11 TOMM6 OR4C5 CR1 SLC28A2 AKR1C4 TXNL4B RAB11FIP3 ANKDD1B OR51S1 TUBA1C TRIM38 HBS1L SBNO1 UGT1A5 PES1 PEX12 DDX28 CENPQ ZNF827 SPPL3 RORA OR5W2 VIM CCDC13 TUBB1 OOSP1 NQO1 SPP2 PDIA2 OR51A4 C6orf141 PRDM11 HLA-DQA1 BAZ1B BNC2 ATXN7L2 NOB1 XRN1 ZNF335 FUT1 CDKAL1 SAG OR5D16 SPC25 OR5I1 RPL7A DECR2 MVK OR5D14 OR51D1 OR4C11 AP2B1 HP KLF14 TTC33 TNKS TRIM34 BRAP RRP12 CLCN6 OR51G1 MAPK10 APOA5 IER3 REEP3 CD164 SLC12A3 FAM222B GATAD2A ITPK1 NKD2 CD36 GPLD1 ENTPD4 ZNF469 MMP26 H4C1 IKZF2 CA11 CAPSL OR52N4 ERP29 OR4B1 FCGR2A KIT CASR TIRAP CAPZB TCN2 SIDT2 HAVCR1 FRAT2 OR52I1 NCAPH2 FGF6 SBF2 FOXE1 UGT1A3 DGKB EGF POP7 GLIS3 CCDC71L RPL18 KIFC1 FUT2 ATF6 CTSZ GCK ABCB11 RILPL2 LIPG PSRC1 PMF1 OR52A1 SPATA31H1 BCL2A1 FOLR3 NFATC3 ATP6V1G2 KPNA1 MARK4 MED20 MYOT RPL17 SIK3 CLYBL GRB7 ATG16L1 OR51B4 OR4S1 UBE2L3 OR2W3 PDE8B GBA1 IQGAP1 CADM1 SCGN HLA-B WDR5B HLA-C TRIM48 ASGR1 CYB5R5 APRT FAM162A OR52N1 NCR3 PPP1R3B TRH SYNGAP1 SLC17A3 MED24 SLC35E4 LY75 OR52D1 ACKR2 OR51M1 CPS1 FN3K DOCK6 RANBP10 CFAP126 UBXN2B GALNT2 MYBPHL CIAO2A RPN1 OR4C6 RPS28 SORT1 BCAM KLF2 CYP7A1 EXOC3L4 SUPT4H1 WNT4 MS4A3 KCTD10 PRC1 OR10J5 FCRLB DPP8 OR51A7 SHF ANGPTL8 MPHOSPH9 CHUK THRA PSMB5 NIPSNAP3B MRPS11 RRAS FLRT1 CBFA2T3 OR5D3 ARHGEF19 USP24 CETP GCNT4 PAFAH1B2 SPACA4 STX3 APOA4 OR51Q1 ABCD4 ST3GAL4 MAPRE3 CEBPE NPRL3 SOX9 MS4A6E OR4D11 SYPL2 PTPRC HLA-E SLC34A1 APOC1 RNF214 APOB ZPR1 LRIT3 IFT172 LRRC3C ABCC2 MRC1 OR52J3 FLT3 MSL2 OOSP4B GATA2 AFF1 MRPL33 TG VMP1 MTHFR AKNA PLRG1 PLEC NR1H3 AFG2B C1orf167 ABCC4 SLC17A2 CR2 CDK2AP1 MICA SCN1B C4BPA FADS2 CPN1 MS4A2 MRS2 FOLR1 LUC7L BUD13 ATP6V1G3 TCN1 NAA25 BLOC1S2 IFT25 SLC18A1 SLC5A6 PDIA5 CTAGE9 CYP26A1 TRPM8 SRPRB SRPRA TARS2 MAU2 COXFA4L3 TRIM5 LEPR B4GALNT3 HSPA8 GSDMB BCL3 CCND3 NELFCD NKX2-3 ADCY5 PDE10A CR1L NDUFA7 AK3 OR52E2 USP1 MIX23 OASL ID4 CYB561D1 WHRN PLA2G15 OR51I1 DCAF13 FCGR2B DCDC2 HLA-F TBCD SOST PDZK1IP1 RHOF RPL13A ZAN MFN2 PHETA1 ZBTB9 NOL4L AXIN1 DBP TAL1 ZFPM1 SMIM40 DET1 CD300LG ABCC6 SCO2 FGB TPM1 JAZF1 HLA-G CTRL UGT1A1 RASL10B CD69 OR5D18 APOE CTU2 TBL2 LMF2 VAV3 HHEX HSD17B13 TRIM10 CITED2 BABAM2 ENSA SULT2B1 ITPR3 LHX3 MAF CRP MARCHF2 UGT1A6 EXOC3L2 NINL DARS1 HBZ MARK3 OR51E1 OR4A47 EHD3 HIGD1A RNF166 MICB FADS1 DPEP2 HNF4A VPS33B SLC7A6 GAR1 C14orf93 OR51T1 HLA-A CSF3 ELOVL6 STMN2 EDC4 ALDH5A1 RCL1 OR4X2 PSMA5 HECTD4 STAG1 TRDMT1 NBPF3 PLD1 DDX39B FAM133B RHPN2 MMUT PAQR6 BAK1 ZNF792 PKIA DUS3L APOA1 WDR88 NDUFA13 UGT1A4 ATR PSORS1C2 TBC1D14 CEBPB MTNR1B OR51E2 OR52I2 CDC42 GSDMA CSNK1G1 PLTP PCSK7 TPM4 SAMM50 HPN HNRNPA0 FCRLA GATM HSPG2 MRPS15 MLN CAMK2B PBX4 MBIP TNFRSF13B SLC67A1 SLC25A44 IL1B ACTL6B OOSP2 SLC4A1AP C12orf43 H1-2 GINS1 TMEM116 CXCL2 FPGS TPO EFHD1 NPPB PRICKLE4 ERLIN1 CCHCR1 CSTA NR3C2 OSCP1 EIF4A1 TRIM6 ARK2N PSMD3 HJURP PSORS1C1 GLYATL3 TCF19 GCKR PLOD1 SLC12A7 TM9SF4 MACROD1 SLC12A2 MMAA RPUSD4 MACO1 GSDMC OR5L1 ATP5F1E SYT13 RPS6KB1 IL6R OR5L2 CENPT DIO2 OBP2B UQCC2 PPP1R11 HMGA2 RHCE XPA FZD9 FCGRT TRAFD1 UBQLNL FAM234A TRIM46 CKB RCCD1 CERS4 CFAP97D1 MICOS10 PTGER4 COPZ1 LILRB5 OR51B6 MVD INTS14 NRTN TFR2 CHRNE RNFT1 TST ZPBP2 CWF19L1 FGF7 MRPL16 TMEM72 GGT1 HERPUD1 LPA APOC3 UGT1A8 RBM38 GRAMD1A TNFSF13 MAST4 DPEP2NB CERT1 HK1 DUS2 OR51B2 SEZ6 DYM RAD51AP1 CACFD1 IZUMO1 OR4C16 IL37 OR4X1 GCDH MLXIPL TSACC CCN4 PANX1 TGDS SMG5 PSKH1 FRS3 CBL ST7L H2BC3 SLC2A6 TSSK6 CD86 PABPN1L PGAP6 CD320 SNAI3 GSE1 GTF2A1 PCIF1 YKT6 C4orf51 IKZF3 FERRY3 KLF1 ABHD12 SLC12A4 STKLD1 PDE4B NUTF2 NRG1 VEGFA PARP9 ECE1 PLS1 GFI1B CTHRC1 NRN1L OR51B5 NRBF2 RASIP1 PTPRJ VSX2 APCS DENND4A ST8SIA6 PHF1 PCLAF KIAA2013 GTF3C5 YDJC ALPL CUBN SURF4 RNF39 TRAPPC2L RAP1GAP ANGPTL4 SLFN14 CCDC12 TBX2 MS4A4A H1-1 SNX22 SLCO1B1 HFE GLMP OOSP4A ZNF750 UGT1A10 SIRAL1 OR4A16 TMEM258 CRTC3 OR51A2 CD55 RAB7A SACK1E MPST DPEP3 HMGCR OR2K2 ABCA1 PRKAG2 ATG4C CREB5 BCL7B BLOC1S6 EPO TF OR4A15 SPC24 DIO3 CIMAP1B OR5D13 FN3KRP AGBL5 LDLR BYSL GPATCH1 IRF8 SARS1 CD46 SLC30A3 IGFBP5 RAB11B KCTD17 ALDH2 SLCO1A2 USP40 HBE1 ITGA4 LPL UBE3B IKZF1 ZC3H18 LTA HNRNPM TRMT61A LDLRAD1 TM6SF2 SURF6 TMEM79 IL7R MUC1 OR51F2 POLK JMJD1C TSNAXIP1

Column: 41467_2024_53091_MOESM4_ESM.xlsx-ST7-Unnamed_9
Genes (558): LGALS14 MOG TXNL4B TOMM6 HLA-DRB5 DUSP23 BRD2 DHCR7 BTN3A2 LY6G6C MAS1L ATP6V1G2 SLC44A4 ARHGDIG PEAR1 ATF6B OR10J1 CCHCR1 ITPR3 CFB TUBB ZFPM1 H4C3 ADAMTS13 DHODH PDE4B H1-3 SPC25 OR6N1 APOC1 SPC24 TNF SLCO1A2 CLEC10A NPRL3 CDSN H2BC13 TSBP1 C6orf15 SLC17A2 UQCC2 POM121L2 INPP5D ATG16L1 LY6G5C CSNK2B PKD1L3 G6PC2 PRSS16 DNASE2 HLA-DOA HLA-F GPX5 OR2K2 FNTB NEU1 H2AC11 CITED2 SURF4 OR51V1 SLCO1C1 MUCL3 UGT1A1 HLA-DPA1 HBE1 BTN2A2 HLA-C H2BC6 H2BC9 ARK2N DCDC2 PAFAH1B2 OR10R2 TRPM8 PTPN11 RTBDN H4C8 RHBDF1 RPL18 CADM3 GCDH FCRL2 DBP RAB11FIP3 LSM2 LPL TRAPPC2L APOB NOS1AP MED22 MUC21 ZNF311 FCER1A IZUMO1 NAXE H3C3 HSPA1B SPATA31H1 HLA-DPB1 SPHK2 CA11 RAB7A CEP57L1 RIC8A OR51B5 IL4 EHMT2 PDE3B P4HA2 SLC22A5 C2 CEACAM16 MAU2 CASR H4C1 SH2B3 ACKR1 MMP26 LY6G6F ADAMTSL2 C12orf43 DHX38 APOM MUC22 ZNF101 SNAI3 HMGN4 ZKSCAN3 MYMK BTNL2 OR14J1 UGT1A8 RAP1GAP KLF1 AIM2 CYP2R1 TRIM10 COL11A2 GC TOMM40 APRT OR2I1 PLTP DXO ZFP57 BTN3A1 TCF19 PRELID3B HDGF BUD13 GPSM3 RNF39 OR2B3 SCAND3 PSORS1C2 MLXIPL CSGALNACT1 ABT1 TAGLN HNF1A KRTAP5-7 TPD52L3 ZNF184 PRR3 HLA-A DDR1 RCCD1 IST1 REXO4 H2BC3 ZKSCAN8 ABHD16A TDP2 GATA3 AIF1 WHR1 HBB MCCD1 OR12D3 SPTA1 PRKCE OR52J3 OLFML2B OR6Y1 H3C7 ACOT13 TRIM26 RIT1 MICA UGT1A9 RAD50 UNC119B SHROOM3 GPANK1 UGT1A3 ZSCAN23 OR10X1 TRIM38 SAG FCRL3 OR6K3 CCND3 ASGR2 DYRK4 SIK3 SLC17A4 BCAM HLA-DRB1 HP BABAM2 UMOD OR2H2 H2AC12 H2BC10 MT1X LDLR NAA25 SLC9A4 NFKBIL1 H2AC1 BAZ1B OR51B4 ACSL6 ALDH5A1 RBBP5 RPH3A SUGP1 LUC7L UFC1 HLA-DOB OR2H1 RPP21 LEMD2 ZSCAN31 LTA HSPG2 TMEM116 PPP1R3B NBPF3 UGT1A5 CEACAM19 SMARCA4 LIPC SLC28A2 GBGT1 CARMIL1 UGT1A6 PPP1R11 DEDD CPT1C CLPTM1 MPG TRIM5 H2BC17 FRMD5 H2AC4 OR52D1 CSF2 MRS2 MYB OR2B2 IL33 LPAR1 CABP1 SLAMF1 H4C6 CSTA MTMR9 CBFA2T3 OR10Z1 ANKRD31 TRIM31 TNKS H2BC7 SLC17A3 PSMB9 SPPL3 ARHGEF3 HK1 CD9 IFI16 TMPRSS6 SIDT2 OR52H1 EGF IL3 APOA5 PAQR6 DLK1 SLC22A3 BRAP ANK1 IL18R1 MPIG6B PSORS1C1 MAMSTR ZSCAN9 PBX2 FZD9 OR52A1 GABBR1 ALDH8A1 MYL2 UGT1A7 H4C5 METTL25B H4C7 OR52I1 PRCC LEPROT NPFFR2 TMEM106C DDAH2 MROH2A ATR GK5 OR6K6 TMEM79 GRAMD1A OR51B2 MPST RGS11 CETP TRIB1 USP48 H2BC4 MAP1A APOA1 ABCB11 BTN3A3 CD164 SLC17A1 GALNT2 BTN1A1 OR51E2 PRC1 DISC1 OR2W1 H3C12 CRP IL5 H2BC1 ZPR1 BAK1 RASIP1 UGT1A4 PHETA1 RPL7A RPN1 H2BC8 GSDMC DDX39B SLCO1B3 ECE1 POLR1H HSPA1A NELFE HLA-E PDIA2 MVD RCL1 GNL1 SLC2A6 CIMIP4 APCS PSMD13 CYP21A2 FAM234A ZSCAN16 MAPKAPK5 ABCA1 PBX4 ACADS TBC1D1 USP49 NCR3 H1-6 HLA-B NGEF TRIM27 PLS1 IRF1 KLF3 H2BC11 BGLAP PDGFRA HLA-DQB1 POU5F1 SURF6 ALPL OR11A1 HLA-DQA1 ATAT1 KCNJ10 OR2W3 PMFBP1 HLA-DQA2 H3C2 HBZ H1-2 SLC18A1 VHLL ST3GAL4 IL13 KIF17 NLRP6 H4C2 GLMP BCL3 S1PR3 IL33R FCRL5 VPS33B ALOX5 KIT CTU2 OR2J1 HLA-DQB2 GPX6 HJURP BCL2A1 OASL CALCB RNF166 PIGM ASGR1 AXIN1 UGT1A10 ZSCAN26 SFTA2 CILP2 ABCF1 DGKD ZC3H18 NEU2 P2RX7 PDILT HLA-G SLC22A1 ZBTB9 APOC3 H4C11 LY6G6D OR2B6 TRIM34 MRPL28 APOA4 DLG4 GPLD1 TRIM40 AKAP11 LEPR OR10J5 SPP2 OR12D2 H4C13 AFMID BLOC1S3 ZNF322 H3C8 IL18RAP VWA7 RRAS2 NADSYN1 ACAD10 TACR2 HECTD4 SLC12A7 NOTCH4 ARHGAP39 H3C1 HBS1L CNTN2 PVR H3C6 PIEZO1 LY6G5B SYCE3 MYO5B MLN TAP2 DOCK6 SKIC2 PRKAG2 PGAP6 PSRC1 MRPL24 KIRREL1 ITGA4 APOE H1-1 IER3 ATXN2 BAG6 TNXB SLC7A10 BTN2A1 PTGR1 TRIM39 IRF8 IGSF23 PCSK7 SLCO1B1 TM6SF2 TMEM81 MICB AGER ABO IL36R OR2J2 MARCHF8 HFE CACFD1 AK3 VARS1 OR52E2 HLA-DRA UBQLNL KIAA0319 KCTD17 NOSTRIN PDCD5 SLC9A2 OBP2B LIPG SBF2 PGBD1 H2AC6 SCGN PRRT1 OR52I2 MSH5 OR51L1 NECTIN2 ALDH2 INTS10 RPL6 C4A NLRC5 OR6P1 MLEC SNRNP25 SMG5 PRRC2A OR51E1 GATA2 TRIM15 UBE2Q1 SLC22A4 C6orf47 ZNF165 NIPSNAP3B OR51I2 OR2J3 OR5V1 LST1 USP40 SH2D5
